Gene lists read by software from the paper's tables and supplementary files (Rummagene). Names were converted to human gene symbols, whatever the organism studied; row order is not kept.

Genes (20): DCP1A G3BP1 GSDMD HDAC2 IFIH1 IKBKG IRF3 LRPAP1 MAGED2 MAVS NFAT5 NLRP1 NLRP12 POLDIP3 RIGI RNF20 STAT1 STING1 TAB1 TRMT1
Column: main.nxml-Table_1-Target

Genes (7): CTBP1 CWC22 FANCD2 IRAK1 ITCH OPTN UBE3A
Column: main.nxml-Table_2-Substrate

Paper: PMC12491685
